Source: Rummagene, which extracts columns of genes from supplementary tables. Genes are given as human symbols even where the study used another organism, and not in the table's order.

Genes (13): ILF3 TBC1D10B NPM1 PYCARD RPL35 ENO3 CKM HMGN2 RPL7A FAM228B ENPP3 HMGA1 PYGB
Column: mbio.00567-22-s0009.xlsx-Sheet1-Markes_in_Fatalities

Genes (60): CYP2C19 NACA CEACAM6 HSPA6 ACAA1 RPL7 APOL1 TTR LILRA3 TMPO HNRNPC F9 RUNX1T1 F13A1 APOC3 CEP63 MSN COLEC11 GUCA2A PDLIM7 TXLNB HNRNPU QSOX1 RTN4 BUB3 APOE RPL6 CCDC18 FGA MACROH2A1 H2AC11 STMN1 CFHR5 KNG1 HNRNPK PTMA ECM1 F5 CAST FN1 VIM H1-4 NUCKS1 PDLIM1 C5 C2 PDIA5 LYZ H1-5 FGB ACP7 H1-0 APOA4 IGFBP3 APOC4 CFHR1 CDH5 RPL7A TYMP MPO
Column: mbio.00567-22-s0007.xlsx-Figure_2_EVD_Survivors_and_Fat-Unnamed_1

Genes (74): TMSB4X FYB1 PROS1 LILRA3 LCN2 HSPA8 SAA1 HSPE1 DBNL CSF1 SDF4 APMAP ECM1 INAFM2 CAPN1 CYFIP1 HSPD1 TAGLN2 PRG2 PI16 CNDP2 BASP1 FSTL1 KNG1 TAGLN3 F9 ZNF292 SRC MYL12B S100A9 PDLIM1 TSKU APOC4 ZYX CAVIN2 CASS4 IGFBP7 TBC1D10B MARCKS PGLYRP2 APOA4 SETSIP WIPF1 CALD1 LASP1 QSOX1 HPSE APOL1 CUTA IL18BP SNCA TJP2 SERPINA5 HSPB1 VAT1 CTTN MSN ESAM NUCB1 ZKSCAN5 TNIK PRTN3 H2BC18 H2AC11 BIN2 PYGB H2AZ1 RTN4 H2BC3 MARCKSL1 CTSG VEGFA APOM FGB
Column: mbio.00567-22-s0008.xlsx-Figure_3-Unnamed_1

Paper: PMC9239184
